Paper: PMC8140739
Gene lists read by software from the paper's tables and supplementary files (Rummagene). Names were converted to human gene symbols, whatever the organism studied; row order is not kept.

Column: lqab037_supplemental_file.docx-0-Confirmed_Homozygous_Deletion_1
Caption: these HMZ deletions comprise one or more exons and have different lengths as follows (**Supplementary Table S1**)  Click here for additional data file
Genes (5): DOCK8, IFNAR1, IL12RB1, NCF2, CYBB
